Paper: PMC6414608
Source: Rummagene, which extracts columns of genes from supplementary tables. Genes are given as human symbols even where the study used another organism, and not in the table's order.

Column: 41467_2019_8959_MOESM4_ESM.xlsx-Figure_2d-Unnamed_1
Caption: Source Data
Genes (5): IL13, IL17A, IL4, IL5, IL6
